Source: Rummagene, which extracts columns of genes from supplementary tables. Genes are given as human symbols even where the study used another organism, and not in the table's order.

Genes (1748): ABCA5 ABCA6 ABCC3 ABCD2 ABCE1 ABCG1 ABHD5 ABI1 ABI3BP ABLIM1 ABTB3 ACACA ACADL ACAT1 ACBD5 ACER2 ACER3 ACIN1 ACKR3 ACO1 ACP5 ACSL1 ACSM1 ACSM3 ACSS2 ACTB ACTG1 ACTN1 ACTN4 ACVR1C ACVRL1 ACYP2 ADAM12 ADAM18 ADAM33 ADAM9 ADAMTS12 ADAMTS16 ADAMTS17 ADAMTS19 ADAMTS20 ADAMTS4 ADAMTS5 ADAMTS6 ADAMTS7 ADAMTS9 ADAMTSL1 ADAMTSL3 ADAMTSL4 ADCY2 ADCY3 ADCY5 ADCY6 ADD1 ADD3 ADGRB3 ADGRD1 ADGRL2 ADIG ADIPOQ ADIPOR2 ADIRF ADK ADM ADORA1 ADRA1A ADRA2A ADTRP AEBP1 AFF1 AGAP1 AGMO AGPAT2 AGTR1 AHCYL1 AHCYL2 AHI1 AHNAK AHNAK2 AIF1L AIFM2 AIG1 AK2 AK4 AKAP1 AKAP7 AKT2 AKT3 ALAD ALCAM ALDH1A1 ALDH2 ALDH6A1 ALDH9A1 ALK ALS2CL ANGPT1 ANGPTL2 ANGPTL5 ANKEF1 ANKRD28 ANKRD33B ANKRD35 ANKRD6 ANKS1A ANP32A ANPEP ANXA2 ANXA5 ANXA7 AOX1 APBA1 APBB1IP APBB2 APC APCDD1 APOOL APP APPBP2 AQP7 AR ARHGAP12 ARHGAP21 ARHGAP26 ARHGAP28 ARHGAP31 ARHGAP32 ARHGAP6 ARHGEF10 ARHGEF26 ARHGEF3 ARID4A ARL14EPL ARL4D ARNT2 ARSJ ASAH1 ASAP1 ASAP2 ASB2 ASB3 ASCC3 ASGR1 ASIP ASNS ASPH ASPN ATF6 ATF7 ATF7IP ATG5 ATG7 ATL2 ATOH8 ATOSA ATP10A ATP11B ATP13A3 ATP1A1 ATP1B3 ATP2B4 ATP6AP2 ATP8B1 ATP8B4 ATP9A ATRNL1 ATXN7L1 AUH AUTS2 AVEN AVPI1 AXL B2M B3GALNT1 B4GALT5 BABAM2 BACH1 BACH2 BAIAP2 BAIAP2L1 BARX2 BAZ1A BAZ2B BCAM BCAR3 BCHE BCKDHB BCL2 BCL6 BGN BICC1 BICRAL BIN1 BLCAP BLTP3B BMAL2 BMP5 BMP6 BMP7 BMPER BNC2 BNIP3L BRD8 BTC BTG1 C1QTNF1 C1QTNF7 C1R C1S C2 C7 CACHD1 CACNA1A CACNA1C CACNA2D1 CACNA2D3 CACNB4 CADM1 CALCRL CALHM2 CALM1 CALR CALU CAMK1D CAMKK2 CAPN2 CARD10 CARF CARMIL1 CAST CAT CAVIN2 CBFA2T3 CBL CBS CC2D2B CCBE1 CCDC14 CCDC18 CCDC197 CCDC80 CCDC85A CCDC88A CCDC88C CCDC91 CCL26 CCN1 CCND1 CCND3 CCNY CCSER1 CD109 CD151 CD164 CD200 CD248 CD276 CD34 CD44 CD59 CD63 CD9 CD99 CDC42SE2 CDH11 CDH13 CDH2 CDH4 CDHR1 CDK19 CDKN1A CDON CDS1 CELF2 CENPU CEP112 CEP170 CEP290 CEP43 CEP70 CERCAM CERS6 CFAP100 CFAP126 CGREF1 CHD2 CHD6 CHD7 CHD9 CHIC2 CHKA CHL1 CHP1 CHPT1 CHST7 CHSY1 CHSY3 CIB4 CIDEA CIDEC CILK1 CILP CIRBP CKAP4 CKMT2 CLCN3 CLDN11 CLDN4 CLDND2 CLEC3B CLIC1 CLK1 CLK4 CLMP CLOCK CLSTN3 CLYBL CMTM3 CNIH3 CNNM2 CNTLN COL12A1 COL14A1 COL15A1 COL16A1 COL18A1 COL1A1 COL1A2 COL21A1 COL3A1 COL5A1 COL5A2 COL5A3 COL6A1 COL6A2 COL6A3 COL6A6 COL8A1 COLEC12 COQ8A CPEB2 CPEB3 CPEB4 CPED1 CPM CPNE8 CPNE9 CPT1A CRACD CRADD CREB3L1 CREB3L2 CREB5 CREBRF CREBZF CRIM1 CRIP1 CRIP2 CRISPLD2 CROT CRPPA CRY1 CRYBG3 CSAD CSF1 CSMD2 CSNK1A1 CSNK2A1 CSRNP3 CSRP1 CST3 CTDSPL CTIF CTSF CTSH CTSK CTSV CUX1 CXADR CXCL12 CXCL14 CYB5A CYLC1 CYRIA CYTIP DAAM1 DAAM2 DAB2 DACT2 DAPK1 DBF4 DBN1 DBT DCAF8 DCHS1 DCLK1 DCN DCUN1D4 DDO DDOST DDX10 DDX17 DDX21 DDX5 DECR1 DENND1A DENND2B DEPP1 DEPTOR DERL1 DGAT1 DGAT2 DGKB DGKG DGKI DHRS3 DHX15 DIAPH1 DIPK1A DISP1 DKK2 DKK3 DLC1 DLG1 DLG2 DLG4 DMD DMPK DMXL2 DNAJB4 DNAJC6 DNM1 DNMT3A DOCK4 DOCK5 DOCK9 DOK6 DOP1A DOP1B DPF3 DPT DPYD DPYSL2 DPYSL3 DSE DSN1 DST DTNA DTX1 DUSP1 DUSP22 DUSP6 DYNC1I1 DYNC2H1 DYSF DZIP3 EBF2 ECE1 ECHDC3 ECM1 ECM2 EDIL3 EEA1 EEIG2 EEPD1 EFCAB11 EFCAB13 EFCAB5 EFEMP1 EFEMP2 EFHD1 EFNA5 EFS EGLN3 EHBP1 EHHADH EIF1B EIF3H EIF4E EIF5B ELF1 ELK3 ELMO1 ELMOD1 ELN ELOVL5 ELOVL6 EMILIN2 EML1 EML4 EML6 EMP1 EMP3 ENC1 ENDOD1 ENOX1 ENOX2 ENPEP ENPP1 ENTPD2 EPB41 EPB41L3 EPB41L5 EPC1 EPHB2 EPHX1 EPHX2 EPS8 ERBB2 ERCC6L2 ERMARD ESR1 ESRRG ESYT1 ESYT2 ETFB ETV6 EVA1B EVC EXOC6 EXTL3 EZH1 F13A1 F2R F2RL2 F3 FABP4 FABP5 FAH FAM13A FAM13B FAM149A FAM149B1 FAM180A FAM184A FAM185A FAM217B FAM234A FAM241A FAM25A FAM53B FAM78B FANCC FANCM FAP FASN FAT1 FAT4 FBLN1 FBLN2 FBLN5 FBN1 FBXL4 FBXL7 FBXO21 FBXO24 FBXO31 FBXO32 FBXO36 FBXW7 FBXW8 FDFT1 FERMT1 FERMT2 FGD5 FGF10 FGF12 FGF18 FGF2 FGF7 FGFR1 FGFR2 FGFRL1 FGGY FGL2 FHIT FHOD3 FIGN FILIP1L FKBP10 FKBP5 FKBP9 FLAD1 FLNA FLNB FLRT2 FMNL2 FN1 FNDC1 FNDC3B FOXN2 FOXP1 FOXP2 FREM1 FRMD3 FRMD4A FRMD6 FST FSTL1 FSTL3 FTH1 FYB2 FYN FZD4 G0S2 GAB1 GABBR2 GADD45A GALK1 GALM GALNT10 GALNT15 GALNT16 GALNT2 GANC GAREM1 GAS1 GAS6 GAS7 GATM GCAT GCDH GCH1 GCLC GDA GEM GFPT1 GFPT2 GHR GJA1 GJC1 GKAP1 GLCCI1 GLCE GLI2 GLI3 GLIPR2 GLIS1 GLIS2 GLS GLT8D2 GLUD1 GLYAT GNA14 GNAI1 GNG2 GNG4 GOLM1 GOSR1 GPAM GPAT3 GPC3 GPC4 GPC6 GPCPD1 GPD1 GPD2 GPHN GPI GPNMB GPR137B GPR153 GPR63 GPRC5A GPSM2 GPX3 GRAMD1C GRB10 GRID2 GRIN3A GRK5 GSDMB GSK3B GSN GSPT1 GSTCD GTF2A1 GTF2I GTF3C3 GUCY1A2 GULP1 HACD2 HACL1 HADH HADHB HAS2 HBP1 HDAC7 HDAC8 HDGFL3 HEATR1 HEG1 HERC3 HESX1 HHAT HHIP HIBADH HIBCH HIF1A HIF3A HIPK2 HLCS HLF HMCN2 HMGA2 HOMER1 HOMER3 HOXA6 HPCAL1 HS3ST1 HS3ST2 HSD11B1 HSD17B12 HSD17B4 HSDL2 HSP90B1 HSPA4 HSPA5 HSPG2 HSPH1 HTRA1 HTRA3 HYCC1 HYDIN ICAM1 ICE2 IDH1 IFI6 IFNGR2 IFRD1 IFRD2 IFT25 IFT52 IGF1 IGF1R IGF2BP2 IGF2R IGFALS IGFBP3 IGFBP5 IGFBP6 IL13RA1 IL16 IL17RC IL18 IL1R1 IL27RA IL34 IL6ST IMMP2L INPP1 INPP4B INSIG1 INSIG2 INSR IPO7 IQGAP1 IRS2 IRX3 ISLR ITGA11 ITGA5 ITGA6 ITGA7 ITGA9 ITGB1 ITGB3 ITGB5 ITGB8 ITM2B JAK2 JAM3 JAZF1 JUND KANK1 KANK2 KAT2B KAT6B KBTBD2 KCNB2 KCNIP2 KCNK13 KCNK5 KCNMA1 KCNQ1 KCNQ5 KCTD1 KDELR2 KERA KIAA1217 KIAA1671 KIAA1958 KIF13B KIF21A KIF2A KIFC3 KLB KLF2 KLF3 KLF4 KLF5 KLF6 KLF7 KLHL10 KLHL11 KLHL13 KLHL25 KLHL29 KRAS KTN1 L2HGDH L3MBTL1 LAMA2 LAMA4 LAMC1 LAMP1 LAMP2 LARGE1 LDAH LDB1 LDB2 LDHA LDLRAD3 LDLRAD4 LEKR1 LENG8 LEP LEPR LGALS12 LGALS3 LGI1 LGR4 LHFPL2 LHFPL3 LHFPL6 LIMCH1 LIMS2 LIPE LIPG LMAN2L LMCD1 LMNA LMNTD1 LMO4 LMX1A LNP1 LNPEP LOX LOXL1 LOXL3 LPAR1 LPIN1 LPIN2 LPL LRIG1 LRMDA LRP1 LRP1B LRRC7 LRRC8C LRRC8D LRRFIP1 LRRFIP2 LRRIQ3 LRRK1 LSMEM1 LSP1 LTBP1 LTBP2 LTBP3 LTBP4 LUC7L3 LUM LURAP1L LVRN LYPLAL1 MACROD1 MACROD2 MAF MAGI1 MAGI3 MAL2 MAML2 MAN1A1 MAN1C1 MAN2A1 MAN2B1 MANF MAOA MAP1A MAP1B MAP3K1 MAP3K13 MAP3K2 MAP3K20 MAP3K9 MAP4K3 MAP4K5 MAPRE2 MARK1 MATN2 MB21D2 MBNL2 MBNL3 MBOAT1 MBTD1 MCAM MCCC1 MCCC2 MCU MCUB MDFI MDN1 ME2 ME3 MEDAG MEMO1 MERTK MET METRNL METTL15 METTL25 MFAP2 MFAP4 MFAP5 MFGE8 MFHAS1 MGAT1 MGLL MGMT MGP MGST1 MICU1 MID1 MINAR2 MITF MLH3 MLIP MLLT3 MLXIPL MMD MME MMP16 MMP2 MMP24 MMP28 MPHOSPH9 MPP1 MRAS MRC2 MRGPRF MRPS6 MSH4 MST1 MST1R MT-ATP6 MT-ND1 MT-ND2 MT-ND3 MT-ND4 MT-ND5 MTA3 MTCL2 MTDH MTHFD1L MTHFD2L MTHFSD MTMR12 MTPN MTURN MTUS1 MTUS2 MUC20 MXRA5 MXRA7 MXRA8 MYADM MYBL2 MYH14 MYLK MYO10 MYO1B MYO1D MYO1E MYO9A MYOC MYOF N4BP2L1 NAA15 NADK NAMPT NAV1 NAV2 NAV3 NBEA NCAM1 NCKAP5 NCOA2 NDFIP1 NDFIP2 NDNF NDRG1 NEB NECTIN2 NECTIN3 NEDD4 NEDD4L NEK1 NET1 NETO2 NF1 NFASC NFATC1 NFATC2 NFIA NFIB NFKB1 NGEF NHSL1 NIBAN1 NID1 NIPAL2 NNAT NOVA1 NOX4 NPAS3 NPC1 NPC2 NPDC1 NPNT NPTN NR3C1 NR3C2 NR4A1 NRBP2 NREP NRIP1 NRXN1 NSMCE2 NSMF NSUN6 NT5C2 NT5DC2 NTN1 NTN4 NUB1 NUBPL NUCB1 NUDT13 NUDT4 NUDT6 NUMB NUMBL NUP153 NUPR1 OAF OCA2 ODF2L OGDH OGN OGT OLFML2A OLFML2B OLFML3 OPRL1 ORMDL3 OSBPL10 OSBPL11 OSMR OSTF1 P3H3 P3H4 P4HB PAAF1 PACSIN2 PAG1 PAIP2B PALLD PALM PALS1 PAMR1 PAPOLB PAPPA PARD3 PARM1 PARN PBLD PC PCCA PCCB PCDH7 PCDH9 PCGF5 PCK1 PCMTD1 PCNT PCNX4 PCOLCE PCOLCE2 PCSK6 PCYOX1 PDE10A PDE1A PDE3A PDE3B PDE4D PDE4DIP PDE6A PDE7A PDE7B PDE8B PDGFA PDGFD PDGFRA PDGFRB PDGFRL PDIA3 PDIA5 PDIA6 PDP1 PDPN PDZD2 PEAK1 PELI1 PELI2 PERP PEX11A PEX14 PEX26 PEX3 PFKFB1 PFKFB3 PFKFB4 PFKP PGD PGLYRP1 PGM3 PHACTR1 PHF14 PHIP PHLDA1 PHLDB1 PHTF2 PI16 PICALM PID1 PIEZO2 PIGN PIK3CA PIK3CB PIK3R1 PIR PITPNB PITPNC1 PKD1 PKM PKNOX2 PLAAT3 PLAC8L1 PLAC9 PLAT PLAU PLAUR PLCB1 PLCB4 PLCE1 PLEC PLEKHG3 PLIN1 PLIN4 PLOD2 PLPP2 PLPP3 PLSCR4 PLXDC1 PLXDC2 PMM1 PMP22 PNISR PNN PNPLA2 PNPLA3 PODN POLI POSTN POU2F3 PPARD PPARG PPARGC1B PPFIBP1 PPIB PPIC PPIP5K1 PPL PPM1H PPM1K PPM1L PPP1R1B PPP1R9A PPP2R2B PPP2R5A PPP2R5C PPP3CA PPP5C PPTC7 PRDM1 PRDM5 PRDM8 PRDX4 PRELP PRG4 PRICKLE1 PRIMPOL PRKAA2 PRKAR2B PRKD1 PRKD3 PRKG1 PRKN PRMT3 PROCR PROS1 PRR16 PRR5L PRRX1 PRRX2 PRSS23 PRTG PSAP PSD3 PSME4 PTCH2 PTEN PTGDS PTGER3 PTGES PTGFR PTGFRN PTGIS PTGR2 PTGS1 PTGS2 PTMA PTN PTPN13 PTPN4 PTPRD PTPRG PTPRJ PTPRK PTPRM PTPRR PTPRS PTPRT PTTG1IP PTX3 PWWP2A PXK PXN QKI QSOX1 QTMAN RAB11FIP1 RAB20 RAB30 RAB32 RAB3B RAB3IP RAB8B RABAC1 RABGAP1L RAC3 RAD51B RAD54B RADIL RAI14 RALGAPA2 RALGPS2 RALY RAMP2 RAP1A RAPGEF2 RAPH1 RASA3 RASSF4 RASSF5 RAVER2 RB1 RBM38 RBM39 RBM47 RBM4B RBM5 RBP4 RBPJ RBPMS RCN1 RCSD1 RDX RECK RELL1 RERE RETREG1 REV3L REXO2 RFTN2 RFX2 RFX3 RGCC RGMB RGS3 RGS6 RGS7 RHOA RHOF RHOU RIC3 RIMKLB RIN3 RIPOR1 RNF144B RNF149 RNF150 RNF152 RNF180 RNPC3 ROBO2 ROCK1 ROR1 ROR2 RORC RPL27A RPL32 RPLP1 RPN1 RPS14 RPS28 RPS5 RPS6KA5 RPS6KA6 RPS6KC1 RRAGB RRAS2 RRBP1 RRP1B RSRP1 RTL8C RTN3 RTN4RL1 RUFY3 RUNDC3B RUNX1 RUNX1T1 RXRA RXRG S100A13 S100A4 SACS SAMD4A SAMD4B SASH1 SAT1 SCARA3 SCARA5 SCARB1 SCARB2 SCD SCMH1 SCN9A SCP2 SCUBE2 SDAD1 SDC4 SDCCAG8 SDF4 SDK1 SEC14L1 SEC24D SEL1L SELENOM SELENOP SELENOS SEMA3A SEMA3B SEMA3C SEMA3D SEMA6D SERAC1 SERINC3 SERPINE2 SERPINF1 SERPING1 SERPINH1 SERTAD2 SESN1 SETBP1 SFRP4 SFXN1 SFXN5 SGCD SGCE SGK2 SGMS2 SGPL1 SGSM1 SH3BP4 SH3GL2 SH3GL3 SH3PXD2A SH3PXD2B SHROOM4 SIK2 SIK3 SIL1 SIRT3 SKAP2 SLC12A6 SLC12A7 SLC16A10 SLC16A2 SLC16A7 SLC18B1 SLC1A3 SLC20A1 SLC22A15 SLC22A16 SLC22A17 SLC22A23 SLC22A3 SLC24A3 SLC25A13 SLC25A16 SLC25A33 SLC25A36 SLC26A7 SLC37A3 SLC38A1 SLC39A14 SLC39A6 SLC40A1 SLC41A2 SLC43A1 SLC46A3 SLC4A7 SLC5A3 SLC7A1 SLC7A2 SLC9A8 SLC9A9 SLIT2 SLIT3 SLTM SMAD3 SMARCA2 SMOC1 SMS SMTN SMURF2 SNED1 SNTB1 SNX18 SNX9 SOBP SOCS5 SOD2 SORBS1 SORBS3 SORCS2 SORD SORL1 SOX5 SOX6 SPAG16 SPARC SPATA1 SPATA6L SPOCK1 SPON2 SPRED1 SPSB1 SPSB4 SPTBN1 SPTLC2 SRA1 SRGAP2 SRPX SRPX2 SRRM2 SRSF1 SRSF5 SRSF6 SS18 SSH2 ST3GAL1 ST3GAL2 ST3GAL5 STAG1 STARD13 STARD9 STAT3 STAT5A STIM1 STK17A STK3 STK38 STK38L STMN1 STON2 STT3A STX12 STXBP6 SUGP2 SULF1 SURF4 SVIL SYBU SYNPO2 SYT17 SYT9 SYTL2 TAC1 TAF4B TAGLN2 TALDO1 TANC1 TANC2 TAX1BP1 TBC1D12 TBC1D16 TBC1D19 TBC1D20 TBC1D2B TBC1D5 TBL1XR1 TBX15 TCF7L1 TCF7L2 TDRD9 TEAD1 TECR TENM1 TENM4 TENT5A TESK2 TET1 TET2 TFCP2 TFDP2 TFPI2 TGFB2 TGFBI TGFBR1 TGFBR2 TGFBR3 THBD THBS1 THBS2 THBS3 THEM4 THRB THRSP THSD4 THY1 TIA1 TIAM2 TIMP1 TIMP2 TIMP3 TIPARP TJP2 TKT TLE4 TLN2 TLR4 TM4SF1 TM9SF3 TMBIM1 TMC1 TMCC1 TMED2 TMED3 TMEM100 TMEM120B TMEM132C TMEM135 TMEM164 TMEM165 TMEM175 TMEM255A TMEM256 TMOD1 TMSB10 TMTC1 TMTC2 TNFAIP6 TNFAIP8 TNFRSF1B TNFRSF21 TNFSF15 TNIK TNK2 TNNT3 TNRC6C TNS1 TNS3 TNXB TOB2 TOM1L1 TP53I11 TP53I13 TP53INP1 TPBG TPM4 TPPP3 TPST1 TRABD2B TRAF3 TRANK1 TRARG1 TRERF1 TRIM36 TRIM41 TRIM47 TRIO TRIP10 TRMT1L TRMT9B TRPM2 TRPS1 TSC22D1 TSEN2 TSHZ2 TSHZ3 TSKS TSKU TSNARE1 TSPAN13 TSPAN18 TSPAN4 TSPAN5 TSPO TTC21B TTC23 TTC7A TTPA TTYH2 TUBGCP2 TUT4 TWIST2 TXNIP UAP1 UBAP1 UBB UBE2E2 UBE4B UBL3 UFL1 UGCG UGDH UGGT2 UGP2 ULK2 UNC13B USE1 USP24 USP25 USP33 USP40 USP53 USP54 UST UTP20 UTRN UVRAG VASN VAV2 VAV3 VCAN VCP VEGFA VEGFC VEGFD VIM VIT VKORC1L1 VPS13A VSTM2B VWA8 WASF3 WDPCP WDR43 WDR64 WEE1 WFS1 WIPF1 WLS WSB1 XG XKR6 XPO1 XPOT XYLT1 YBX3 YWHAG ZAR1L ZBED2 ZBED5 ZBTB25 ZBTB7A ZC2HC1A ZC3H12C ZC3H6 ZC3HAV1 ZDHHC1 ZDHHC13 ZDHHC2 ZEB1 ZEB2 ZFAND5 ZFAND6 ZFP36L1 ZFP36L2 ZMAT1 ZMIZ1 ZMYM4 ZMYND8 ZNF326 ZNF385B ZNF385D ZNF423 ZNF438 ZNF462 ZNF469 ZNF518A ZNF521 ZNF576 ZNF608 ZNF618 ZNF638 ZNF704 ZNF782 ZNF827 ZNF839 ZNHIT6 ZPBP ZRANB3 ZSWIM7 ZYX
Column: 42003_2026_9581_MOESM3_ESM.xlsx-D15-Unnamed_1

Paper: PMC12923642 (part 2 of 2)
